Source: Rummagene, which extracts columns of genes from supplementary tables. Genes are given as human symbols even where the study used another organism, and not in the table's order.

Genes (5): BASP1 ARF1 MARCKSL1 MARCKS ARF3
Column: Table3.xlsx-AC16_Myr-Gene

Paper: PMC12816245
